Paper: PMC8387919 (part 2 of 3)
Gene lists read by software from the paper's tables and supplementary files (Rummagene). Names were converted to human gene symbols, whatever the organism studied; row order is not kept.

Column: mmc2.xlsx-ST3_Genes_assigned_to_peaks-Unnamed_15
Caption: Multimedia component 2
Genes (1254): PCSK1 HSPB8 TFCP2L1 TMEM45B CPA1 TXNL4B TMEM70 UNC13D DPF1 IFT27 TNS3 MID1IP1 COL3A1 CXXC1 LRRTM1 NEMP1 MDFIC FGD2 XRN2 TIMM44 MTFP1 ZNF322 TRMT10A ULK4 INTS4 ARID4A GSTO2 HNRNPL SEC11C ACSL4 DIP2C SDK2 CCDC33 YJU2B PDE10A TSHZ2 PCNX3 CABIN1 FIG4 CCZ1 ASS1 COX7A2L JADE3 AGT MDC1 CHGA DRC8 BTBD16 SRGAP2C TNRC6C MGST2 PRKAG2 RINL FBXO24 IP6K2 RP2 TOX3 CCDC91 PPM1B PTP4A3 KCND3 EEF1G B3GNT7 RALGAPA2 ZNF236 TLE3 TRIT1 APLNR FREM2 YKT6 ORC4 SCG2 TOMM20 RPGRIP1L IRX3 CAPZB HBP1 ANAPC15 ERBB4 SETD3 SIN3A TPO COA8 LRGUK RUMY1 CLMP EVI5L SGCD HSD17B7 SEZ6L SPSB3 BTG1 NRXN3 PRELID3B TMEM131 FBXO31 SLC25A19 PSMD8 IRX4 ARHGAP22 SIX5 ZBTB5 GARNL3 KCNE4 TNR NXPE2 RNF128 COL22A1 OLFML2B AUTS2 UBE2E3 SLC35B1 TNFSF13B PAFAH2 APIP TSR3 AP5S1 C2CD3 DBNL GRID2 TMX2 RPL38 CERKL PSMB1 FOXA1 ACTR2 NSUN6 SLC14A2 STAP2 LDB2 ZSWIM3 MBP SDR39U1 SETBP1 FGFR1 CCL2 FRMD4A THSD4 TBCEL NEUROD1 ZMIZ1 CEL SDCCAG8 EIF2AK3 THBS1 SOCS1 ZNF143 EPCAM ABCB8 ISX IFT20 ZBTB18 FOXP1 KALRN ERF CCER1 COL6A5 CLEC6A OS9 ABHD13 KIF26B ZNF608 TMEM51 GPD1L SNCA HDGFL2 ETNK1 APBB1IP PTS SYNGAP1 VAV3 ZSWIM9 TMEM164 SLC51B SOX2 ERN1 SPATA2 ANKRD50 TP53I11 MED30 SLC19A1 TSKS CHD1 PLXNA2 ABCC8 RPS6KA5 SLC44A3 TENT4A FAM120B CELF5 RNF5 CAMKK1 PDGFRA MYCL TUBB GDAP1 SEC23A NUMB SLC5A7 LRIG3 PIK3C3 FBXO46 SLC8A1 TBCC GLRX FCER2 ZFAND4 RAP1GAP2 E2F3 SRFBP1 GTF3A PIM2 RPS6KL1 TBC1D2 PIGK MAGOH PPIAL4H PCMTD1 JOSD2 ZMYND11 AMER3 EEA1 SCN8A HEXIM2 PSCA PCDH9 LIN37 HSPA4 STXBP2 SLC7A4 RSAD2 MBD5 RNF8 PPP2R1A MAFF DCAF7 ZBTB8B KLHL26 KIT CCDC146 NUCKS1 XYLT1 PPP1R2C FBXW11 ZNF444 KPNA6 CPA5 CSNK1G3 USP1 NBEA RYBP CALM1 CHRNA4 AXIN2 PER1 CACNA2D1 PTMS SCOC ERP29 GINS4 ADAMTS7 CRISPLD1 ARAP1 PRR11 CLEC4G MEA1 IYD TMUB2 TNNI3K RRAS SSTR2 G3BP1 RPLP1 FLRT2 RRM2B GPR63 STXBP1 FARP2 PPME1 AKT2 NFKBIL1 CD40 AGFG2 ABHD8 PPIF RFX1 CEP170 DUSP4 NPIPA7 FMNL2 ISCA1 DCC FTCD CNIH3 KCNMA1 ALLC DPPA2 DMRT1 CLEC14A PTGES2 CIC TYW1B RGS9 BDKRB2 BMP4 KAT6B KIF19 PPP1R10 GPR61 COX10 KIAA1328 KCNK9 TPGS1 AKAP8L WDR7 SDHAF3 TLE1 TLL1 TRAPPC6A CASK CAMTA1 LRRC32 TACC1 CDC25B GLRX5 SUSD6 KLC1 TMCO2 DNM2 HS3ST3A1 ANKHD1 CMTR1 PPP1R3A HSPA8 ATP2B4 FAXC CDK17 TERF1 PI15 JPH2 SLC2A8 GAREM1 USP38 PSME3IP1 WBP2 INSM1 TNFRSF11A ZEB2 OPA3 LRRC53 FAM184A HMCN2 MPND ELOC ATOX1 SIPA1L2 OR2T1 SARAF CRKL SLC9D1 CASTOR2 KRABD4 GFRA1 TRAK1 STX2 YPEL2 NEUROG3 ARL6IP6 SLC66A1 XPC NLK SARDH SLC15A4 DDC BOLA2B TRIQK NUDT4 CCDC61 SCAF1 COQ10B MAN1A1 RAP1GDS1 IFNG MTMR1 SPAG9 PEX16 CROCC EXOC4 TOX4 CCZ1B CLPB SLC16A8 RAB11FIP4 PRMT1 FHIP1B SP1 BAIAP2L2 NFYA FZD1 ARC RPL18A VWC2L ANGPTL2 PCBP3 ZNF138 CDKN3 DUSP16 TENT5A CDH18 COPZ1 C2CD4C NDUFA6 WBP1 SPAG7 SLC45A1 CCNK MICALL1 BTBD17 NECAB3 TEX29 NSUN2 MON1B GLYATL1 QDPR PBX1 KATNB1 GTPBP1 OARD1 SOX4 TOX RBM23 NUBP2 LDLRAP1 ANKRD11 PPP6R3 HS3ST3B1 STT3A NKX2-2 SERINC2 GABBR2 ARVCF KCNU1 HRH1 ADAMTS15 IPMK BICDL1 TRIM9 PJA2 PCLO SOX9 IMMP1L RFXAP NUAK2 CUL4A VWA3B EPHA4 RADX RSPRY1 ZCCHC2 DMAC2L PDE5A DDX39B PITRM1 MARCKS TYW3 BSND ARRDC4 KLHDC4 TRIR LARGE2 SLC25A25 FOXA2 ADA2 RCC1L TMEM74B PFKP TNFAIP1 MED19 MYO1F VRK1 TXNRD2 IRF2BP2 NR2E3 PARP3 SUSD2 DIPK2B FBXO25 TOR2A ARHGEF7 ADCY2 TACC2 CHD7 PMS2 BRD2 YBX1 SORBS2 ASXL3 SRCAP ROBO1 CYP2J2 PIM1 TXNDC9 PTBP2 TOB2 H2BC11 MOB1B VGLL4 PTTG2 SAMD9L GPR137B ACTN3 GPR39 MYL7 IRX1 ERLIN2 TMEM132B CTSF GPR6 NR2C1 ATG9A CELF3 GADL1 BRD3 PTER PLA2G1B COMP OR1D5 CHD8 ACTL7B OR2T2 DDX49 RPL14 ITGA1 GLYATL2 CLHC1 USF1 NFIC TMEM53 CBFA2T2 BEND5 MSMO1 SOX1 BICD1 ZC3H12C EMSY UMPS SUGP1 NFATC2IP PRR14 BLK MAML3 FTO IL6 CFAP65 DPYD SNRPA TOGARAM1 QTMAN EFEMP1 CNOT12 DLL1 CCDC88B MED29 DLC1 PAQR3 TTF2 NRL GRIA1 TRIML1 SHQ1 TINAGL1 SULT1C3 ESYT1 MRPL34 ATP23 PTPRS GOLPH3L AIFM3 GAP43 GCK RGS8 PPP1R14C NBPF15 NETO1 TESK2 ZC3H7A DOCK5 CMTM8 KAT7 NEK6 BOD1L2 MMACHC HNRNPC SERTAD1 PLA2G6 FAT4 PAPOLA DCTN4 MRPS18B UVRAG LRP1B U2AF1L4 APAF1 GADD45G TMED1 SLC6A6 TMEM39B NCS1 DDA1 GULP1 ADH7 GSK3A KCNQ2 KIZ HNRNPA3 CACNA1A MAP1B ATP6AP2 MTX2 CAPS KIF4B DCAF11 DHX8 FIGNL1 PRADC1 POLR1A CSTF3 SCN10A THY1 TACR1 ZNF287 TMX1 LRRTM4 CD83 NFATC2 KLHDC8A ZNF331 JADE1 DERL3 ATG9B PSMB7 CLDN5 CHST9 PHLDA1 TBC1D10B KCNB2 GNRH1 ZKSCAN1 GOLGB1 SPATC1L DENND4A MYO10 AHCYL1 SIAH2 LMX1A KCTD9 ITGA4 MBOAT7 ZBTB20 RAB11A HCFC2 ACOT8 SOX11 DIRAS2 SLC7A5 C14orf132 ZNF12 KDM6B EIF3L RHOU KLHL28 ZNF195 E2F7 RAB4B SSTR5 LAX1 VPREB1 SLC4A8 NEURL1 RASL11A ATG7 TMEM116 CACNA1E GPATCH11 SRRM4 GRIK4 REG3G GLT8D2 FBXL4 PABPN1 TSKU YPEL5 PLET1 SF1 LRCH4 MYL11 ATP6V1H SNRPD2 ING1 NMT1 CRYBA2 ELK3 SMPD3 BORCS5 FMNL1 BAIAP3 RUMY4 COMMD9 FER1L6 TOM1L2 KHSRP HEPACAM2 PAF1 AP2A1 BAIAP2L1 KANK1 RAB35 GPR20 FAM185A HAPSTR1 SPMAP2 CACYBP MEX3C EXOC7 C11orf87 AREG CNN3 CACNB2 DLG5 RSPH1 IRX5 CNOT1 WDFY4 ALG1L2 NFE2L3 NFE2L1 DYRK2 SPAG16 ITPRIP TMEM132C COLEC11 FOXN2 MGAT4A SERTAD3 KLHL2 NPAS3 MTUS1 RSU1 SH2D3C YTHDF3 OPRK1 CYTH2 GPM6A SENP2 PRICKLE2 SESN3 WDFY2 NDUFAF6 ELL2 NOL4 GET3 ZCCHC13 CWC22 SPACA1 TMEM184B GPR148 TPRA1 CCT7 RRP9 WDR26 MCM3 TRIP10 POLR3A BPGM ERRFI1 CYP11A1 CLEC16A COTL1 KAT2B TDRKH DOK3 C1QL1 RUMY2 GATAD2B RUMY3 CDKAL1 GSE1 MPC1 CHIT1 TMEM61 GOLGA5 ZNF157 ADGRB1 RAB12 AKIRIN2 ARL4D A3GALT2 ANKHD1-EIF4EBP3 AQP4 CPE USHBP1 NID1 MFRP SPRED2 CADPS THUMPD2 SLC30A8 KCTD16 BCL10 COPE PRKCSH SLC28A3 TMEM143 SNTA1 PARD3 PLAUR TFDP1 SMIM23 PHC2 SPDYE1 LARS1 TXLNG HSPA1B SYT3 TRPM1 COP1 NEK2 CUTA DSCAM RANBP3 TAC1 RMI1 RHEB VMAC TFEC GPR52 MAP1LC3B TMEM65 PLXNA1 PDGFRL MCPH1 TECR IL15 PCM1 SYNGR4 COPRS UBE2QL1 TMEM205 AOC1 PDZD8 INPP4B RPS11 ALDH6A1 SOX5 POLR2J2 GK3 MAP3K14 PRSS51 MZT2A SRGAP2B RGS4 TTLL6 GSK3B ANGPT2 ABCG8 GPR142 RPS6KA2 FGD4 CALM2 KLHDC3 CTNNA2 RNF187 MORF4L2 TBXT TSPAN5 QPCTL EIF5B IER5 SHKBP1 CARD8 CELF4 KLHL29 KTN1 CLTA CHRNA1 LY6K AMIGO1 RETN AURKAIP1 SLC25A42 JUP PTPRM LAMP1 DRC3 KAZN ZNF140 SCN5A ATAD2B AZGP1 TMEM60 MYO18B DNAJA2 PDLIM3 SLC36A1 CNOT3 ANKZF1 TSSK3 RGS16 CNGA4 NPTX2 SELENOI AP3D1 TMEM176B SHC2 FAM90A1 SMIM30 ELMO1 PIP4P1 C1QL3 ZNF414 BTG2 PRRT1B MTMR4 GRK6 C1orf174 ETV5 MORC1 PRPH2 NEURL1B TOMM40 OSBP DHX38 MRPS27 CECR2 CDCA2 NAA11 ZNRF4 KCNJ11 IMPG1 TMBIM6 AGPAT1 BAMBI TIGD2 E4F1 AGAP9 LIN52 BBIP1 KIF16B DNAJB5 BACE2 PKD1L1 LRP5 STOML3 WSCD1 NAV3 INHBB UQCRFS1 SP2 FAM135B ARMC9 RALGDS RPS24 SKA2 ZNF682 NAIF1 DDX20 WBP1L ZFP64 CDKL1 JARID2 FGD6 LDLRAD3 AACS FAR2 KLHL14 SLC6A1 ARID4B SEC14L5 ILF3 RDX PAX1 RPS19BP1 MYH9 CADM1 OSBPL11 PHF12 HIPK3 EHF SUFU ST3GAL5 KCNA3 SLC8B1 CCSER2 PCDHGC5 ENOX2 FSTL4 SMAD9 ZNF596 TPTE LTBP2 GPT2 FHL5 SHANK1 GRSF1 ZNF687 ERMARD SRGAP2 HEATR5B CDH22 SH3PXD2A NMUR2 VPS35L ODAD3 ASIC2 MAP3K11 GNAO1 CDC45 GATAD2A LMX1B GAD2 CIBAR2 POLE4 MCHR1 PELI2 NRP1 ATP6V1G2 RFC3 KCNK16 SLC39A11 GPRC5C TOMM7 IRX2 ERG BCOR FBXL19 MYADM ST18 CLVS1 DNAJC19 FBXO11 PFKFB4 ZNRF3 OPCML DACH1 SGO1 ANP32A CAPN9 TOB1 LRPPRC CFAP157 PAIP2B TSEN34 MEGF8 NDUFA11 FABP2 ATP2B1 ADARB2 CCDC85C SYT7 KLF13 ZNF90 DIAPH1 DUSP10 VAV2 SYT13 TTC7B ZBTB7C BBS12 PAX4 STXBP5L SPATA19 KLF4 CISD1 PPIAL4F ATP9A RETREG1 TBC1D17 SPTBN4 ICAM2 ARHGAP27 TRA2B RELL1 CENPC TRMT9B KSR1 CENPX MRPS30 BARX2 SLC25A17 CDNF PWWP2A BOD1 NEU1 NAP1L5 SAXO4 KIF6 PPL SEMA6D AOAH KRR1 GATA4 PXDN DISC1 PDCD6IP TP53INP1 ART5 GLI2 LRRC45 ZNF703 CD99L2 AKT1S1 NSMAF RAB5B BTC ABHD17B ZNF280B BLOC1S3 PDLIM7 HNRNPUL1 FUBP3 STMN1 PPP1CB FRMPD2 NTNG1 LOC102724197 NOL6 SYNPR ADCK1 FAT2 SLC16A2 FKBP4 LYZL1 XBP1 ZNF564 NBPF12 TRPV2 USP11 KMT5C SH3PXD2B EML4 GTF2E1 GLIS3 ACTL6A BABAM1 SSTR1 RTN4 PROK2 CCDC9 NLRP1 LRRIQ3 CORO2B CALCOCO1 FAM13A GARIN6 MVB12B RFX3 RSL1D1 CHN1 MPV17L2 SNX19 GPAT3 ZNF831 ELP4 PRDM11 CD53 FDXR CHRNB4 SHOC2 MMP16 ZNF484 CRTC1 CACNA1C TCERG1 NBPF1 PLB1 ST6GALNAC5 GOLM1 EEF2KMT CMTM7 GPAT4 ADAMTS9 MRPL58 NKX6-1 RBM15 MLXIPL CES5A SIRT4 ELL CLEC4M BICD2 KLF1 RABL3 OTUD5 EGLN3 SMAD2 NPVF DACT3 MEAK7 DLST ADAM29 RAPGEF1 ACTR1A TPCN1 ATP5MC1 TLE4 ETS2 AREL1 FAT3 PHTF2 CDK14 LENG1 ZNF532 NCBP3 CKS2 MAP3K3 LGALS9 ZBTB43 PGCKA1 SRSF5 GCDH RIMBP2 TOX2 MAD2L1 MSANTD4 ATF6 STAM2 STIP1 SLC18A2 RUNX1T1 SLX1A SIPA1L3 LRP8 CDH26 GPR108 STRIP1 PGRMC2 TBL2 H3-7 PDE2A MXD1 NECTIN1 GGPS1 RASGRP1 STT3B FEM1A ARGLU1 KLF3 RAB2B CADM4 NECAP2 AFG3L2 MSRA USP2 POMT2

Column: mmc2.xlsx-ST3_Genes_assigned_to_peaks-Unnamed_16
Caption: Multimedia component 2
Genes (422): AZGP1 MYH9 RAB11A RASGRP1 MSRA AOC1 PHLDA1 DSCAM DERL3 DACH1 DACT3 MAP1B HSPB8 PAQR3 PTPRM NECTIN1 BTBD17 STX2 ST18 MLXIPL OSBPL11 FER1L6 CDK14 DIRAS2 MGAT4A LDB2 CPE GATA4 CHGA RHOU FLRT2 STXBP1 TMEM45B RYBP KLHL14 KAT2B SPDYE1 DISC1 GDAP1 PPP1R14C GPR142 IRX3 PTGES2 TOX PCSK1 CNN3 CHRNA1 SOX9 RBM15 SRRM4 ACOT8 COX10 NECAB3 LDLRAP1 PXDN COMP VGLL4 PDE10A PIM2 AGT COL3A1 SGCD RAB11FIP4 DUSP4 SH3PXD2A SDK2 GPAT3 RFC3 SP1 NEUROG3 SPATC1L BAIAP3 VWA3B TSKU NEK2 AOAH UNC13D DLL1 SGO1 C2CD4C RNF128 SLC8A1 CNGA4 SAXO4 SH2D3C NKX2-2 CTNNA2 TRIM9 PAX4 XBP1 BICDL1 SPTBN4 NEK6 ATP6V1G2 RGS9 NAV3 CHRNB4 PRICKLE2 OTUD5 CERKL ERN1 CCDC33 STXBP5L GLIS3 LRRTM1 SYT3 CALM1 PLA2G6 ABHD13 WSCD1 BORCS5 HMCN2 TNS3 INSM1 HSD17B7 PGRMC2 APBB1IP GAREM1 CYP2J2 SOX1 SARAF GINS4 ZBTB18 CELF4 CLEC4G RSPH1 RUNX1T1 FMNL1 COX7A2L KCNA3 DENND4A PLB1 TBCC SSTR5 SSTR2 ZNF90 DOK3 GAP43 CRYBA2 VWC2L TRIQK SEC23A RTN4 TMEM176B RPS6KL1 APLNR CACNA1C EGLN3 KCNJ11 KIF4B RSAD2 MDFIC ADAMTS15 AIFM3 COL22A1 CBFA2T2 KIF26B GPR6 CHD1 GPR61 PKD1L1 CCL2 FSTL4 RGS8 USP1 DCC FIGNL1 CEL AMER3 TMEM61 CLDN5 SMPD3 TXNRD2 CDKN3 TRPV2 CLVS1 ETNK1 TMEM53 ADARB2 PI15 POLE4 TFCP2L1 SLC7A5 SLC30A8 MCM3 GFRA1 SPMAP2 LMX1B TNFSF13B PTS CIBAR2 THY1 DIAPH1 COTL1 PCBP3 ACTN3 STAP2 TACR1 CDH26 CORO2B H2BC11 BDKRB2 GADD45G SYT13 PRKAG2 MDC1 BMP4 ARL6IP6 E2F3 ARC TRIP10 ABCG8 RETREG1 PAX1 GAD2 SLC45A1 CD99L2 RGS16 GNAO1 FOXA2 GABBR2 GADL1 PPP1CB RUMY4 ADAMTS7 SEC11C VAV3 TESK2 KIF6 NKX6-1 SEC14L5 TMEM132B NFE2L3 WBP2 CAMKK1 CHRNA4 BAMBI MCHR1 UBE2QL1 AACS TSPAN5 THSD4 TTLL6 MAP3K14 NAP1L5 CCDC88B GPR20 SLC16A8 TNFRSF11A GSTO2 RPL18A MBP KCNK9 ASS1 SKA2 PLAUR KCNE4 VRK1 FRMD4A SERINC2 GCK PDE2A BARX2 TAC1 SYT7 FTCD JPH2 NBEA TMEM164 FAM135B ABCC8 HEPACAM2 SYNPR SLC7A4 BACE2 CDC45 RNF8 HS3ST3B1 IRX2 TDRKH DRC3 CD83 HCFC2 ANP32A PSCA GPT2 BAIAP2L2 GLI2 CKS2 MVB12B ETV5 TPGS1 FAT4 KCNMA1 TNR ARL4D ADGRB1 MTUS1 OLFML2B MYL7 SNRPA ATP2B4 PDE5A KIF19 CDKAL1 CRISPLD1 QDPR C11orf87 TTC7B NOL4 KLHL2 CDH18 ARGLU1 SSTR1 CDCA2 CLEC14A CACNB2 ZNF682 ARHGAP22 DDC GPR148 NSMAF RGS4 ERRFI1 EIF2AK3 NEMP1 INPP4B FGFR1 LRRTM4 SPAG16 SLC18A2 CNIH3 SLC28A3 ZBTB7C FBXL4 SEZ6L KLHL29 C1QL1 TP53INP1 SCG2 TBC1D2 SESN3 GPM6A DLC1 GPR39 KDM6B CTSF CELF5 IRX5 TLL1 KCNK16 AHCYL1 MAD2L1 ODAD3 PDGFRA ART5 AGFG2 RFX3 CELF3 ZBTB20 AREG NUAK2 ERF NLRP1 CFAP157 JADE3 LMX1A SLC4A8 SIX5 GPD1L NID1 ILF3 NPTX2 NEUROD1 LRP1B MYADM NEURL1 CYP11A1 PRR11 PELI2 LRP8 SLC8B1 IER5 KIT RINL PRADC1 TTF2 RIMBP2 ZNF564 CISD1 LRRC53 NETO1 ASIC2 EHF TMEM132C SLC16A2 CADPS SLC14A2 LRRC32 CLMP TOB2 REG3G MAFF TOR2A LTBP2 EFEMP1 NEURL1B CDH22 CACNA1A CCDC91 PCDH9 IRX1 CFAP65 ST6GALNAC5 MYO18B RUMY2 SUSD2 ELK3 KCNB2 ZNF532 FOXA1 RAP1GAP2

Column: mmc2.xlsx-ST6_NEUROG3-KO_downreg-Supplemental_Table_6_Genes_downregulated_in_NEUROG3-_-_hESC_line_differentiated_to_pancreatic_endocrine_progenitors_d13
Caption: Multimedia component 2
Genes (285): HPCA CIROZ ASTE1 CCDC187 SYNDIG1L KIF19 INS KCNH6 GABBR2 SVOP KCNJ5 GPR119 ASIC4 SSTR1 H2BC11 QPCT DDC TMEM63C SLC38A3 CELF3 CRH RGS9 AP3B2 PDK4 ISL1 PCSK1N LGI3 SLC30A8 GAL TMEM184A TACR1 SMC2 LYSMD2 GABRB3 PPP1R1A DRC1 SLC6A4 TSPAN1 BBLN LMX1B CHRNB2 COASY SLC7A14 NKX6-3 SLC18A2 C2CD4A CFAP52 PLPPR5 DLL3 SCN3A SLC25A53 H2BC9 GALR2 DNAJC12 SGCD STXBP1 PRR18 TUNAR FTCD NAPB SSTR2 CHST8 LY6H KCNK17 C22orf42 RGS16 C2CD4B AIF1 OPCML SYT5 PRDM14 ABCC8 PRLHR NOL4 RET GPR142 SCRT1 MYO16 SLC38A11 SLC24A4 SLC18A1 FOXJ1 TTC29 G6PC2 GDAP1L1 SPTBN4 UBE2QL1 SYNPR ASCL2 PSCA DEPP1 LRRTM3 PRUNE2 ENKUR FOXP2 NEGR1 GAST CRYBA2 CASR PCSK2 SUSD2 PYY SLC35D3 GNAO1 FRMPD4 KCNJ11 ELFN2 NKX2-2 CCDC188 EPB41L4B SIGLEC15 CELF4 B3GAT1 CADM3 BTBD17 MSC GJD2 PELI3 SAMD3 PCDHA7 ZNF677 ST18 CIMIP2C PTPRN UNC13A CACNA1B IAH1 UCN3 TRPC7 SNAP91 ABTB3 GPBAR1 PRSS3 ERO1B NPTX2 FEV CDH18 SLC35G2 SCG2 PRRT1B PLXNC1 CPE GPX3 NEUROG3 TTLL10 CALY KCNA3 PEX5L TUBA4B SLC17A6 ATP2A3 INSYN2A TRPA1 TMEM200A GPD1 GCH1 DISP2 PDE2A ARFGEF3 SPMIP6 S100Z CALB2 ADCY1 CHGA FBXL16 SKOR2 CNIH2 CERKL SCG3 HEPACAM2 ST8SIA5 TMED8 DISP3 CPLX1 NEK11 SPAG6 SMARCA2 CIMIP1 PCDHGA10 TMEM196 KCNJ6 MANEAL C2CD2L SEZ6L KCNK16 OR51E1 VWA5B2 LHX4 TMOD2 GAD2 TMEM271 TPH1 PTHLH GRIN3A RUNDC3A LRFN2 CNGA3 MARCHF8 CACNG5 CD99L2 XKR7 LHFPL4 ATP2B2 PAX4 PRPH2 CHRNA4 ENPP1 MAP3K19 TEKT1 INSC GCK NEXMIF TMPRSS6 ELAVL4 STX1A INSM1 POU3F4 CBLN2 RTN1 LOC728392 PCP4 LOXL4 CRACDL TTBK1 CIBAR2 ELAPOR1 MGAT4A SMIM5 CDH22 PLCXD3 PHOX2A SCG5 KCND3 MLXIPL SNED1 FFAR2 NTNG2 KCNB2 NR0B1 CAMK2B PTPRN2 SST DYNLT5 AMER3 CFAP107 ACTL6B CPLX2 PTGDR2 HAP1 RAB3C CDK5R2 GIP KLHL35 NEUROD1 CORO2B PCSK1 FFAR1 ACVR1C LIG4 HS3ST5 LDLRAP1 GC GOLGA7B FSTL5 GNS PLXNA2 TSHR ELAVL3 THSD4 BAIAP3 MYT1L GHRL CHODL RHOH STUM SEC11C ZNF474 ELOVL4 OPRK1 CHGB IGFBP1 SYP RAB26 TNR C1QL1

Column: mmc2.xlsx-ST6_NEUROG3-KO_downreg-Unnamed_4
Caption: Multimedia component 2
Genes (284): DEPP1 PELI3 SCN3A UNC13A IGFBP1 SCRT1 SLC6A4 INS GPBAR1 LGI3 SAMD3 NR0B1 TTBK1 CPLX1 CRH SYP PLXNC1 SMARCA2 GHRL NAPB CNIH2 GJD2 HAP1 CHRNA4 NKX2-2 GC PRLHR TMPRSS6 C1QL1 NEUROD1 GPX3 STXBP1 TUNAR ELOVL4 LMX1B TMEM63C PAX4 RGS9 ZNF677 ADCY1 MYO16 LHX4 ARFGEF3 PPP1R1A MYT1L CRACDL CORO2B CBLN2 CASR GCK FOXP2 RAB26 THSD4 PLCXD3 GABBR2 PLXNA2 KCNJ5 SLC25A53 NEGR1 TMEM184A CRYBA2 SIGLEC15 CHST8 SCG2 UCN3 MSC PTPRN PEX5L CELF3 SYNDIG1L FRMPD4 H2BC9 CACNA1B ACVR1C PTPRN2 GABRB3 GPD1 SLC18A2 ACTL6B CACNG5 TTLL10 CDK5R2 FFAR1 TMOD2 CD99L2 LHFPL4 CADM3 PRPH2 BBLN SLC35D3 SEZ6L TSHR KLHL35 KCND3 KCNB2 PCDHGA10 LRRTM3 TMED8 INSM1 GRIN3A CCDC187 CIBAR2 SPAG6 INSC SPTBN4 FTCD C2CD4A TEKT1 UBE2QL1 PCSK1 MLXIPL TRPC7 ENPP1 NKX6-3 OPCML CIMIP2C DLL3 CDH22 KCNH6 SUSD2 CALY GNAO1 ABCC8 PTGDR2 C22orf42 SMC2 CAMK2B OR51E1 GAL SSTR1 FSTL5 ST18 ASCL2 SGCD SLC38A3 LY6H CHODL PSCA DYNLT5 SST PRR18 STUM H2BC11 FOXJ1 MGAT4A GNS CELF4 STX1A SPMIP6 PDK4 LDLRAP1 SLC35G2 ASTE1 DRC1 KCNK16 AP3B2 INSYN2A C2CD4B COASY BAIAP3 ST8SIA5 RTN1 GAD2 NEXMIF BTBD17 CPLX2 DNAJC12 ELAPOR1 LIG4 KCNJ11 PCDHA7 CHRNB2 SLC30A8 TSPAN1 PCSK1N NTNG2 PHOX2A RUNDC3A FBXL16 DISP2 RHOH KCNK17 ERO1B TUBA4B GALR2 ELAVL4 ELAVL3 ELFN2 SSTR2 ASIC4 SLC24A4 EPB41L4B PRRT1B MANEAL KCNJ6 TPH1 ABTB3 KIF19 ATP2A3 QPCT ATP2B2 LYSMD2 SLC18A1 PTHLH ISL1 PRDM14 NEUROG3 PYY MARCHF8 G6PC2 SLC7A14 TMEM196 CALB2 CHGA B3GAT1 NPTX2 CIMIP1 CFAP107 HEPACAM2 LOXL4 LRFN2 POU3F4 SEC11C GCH1 CHGB DISP3 MAP3K19 ENKUR PCP4 SNAP91 SNED1 GIP CNGA3 OPRK1 NEK11 SYNPR TACR1 ZNF474 CIROZ CFAP52 HS3ST5 IAH1 AMER3 CERKL SVOP SCG3 XKR7 SYT5 CPE HPCA NOL4 PDE2A SCG5 GDAP1L1 CDH18 RGS16 TRPA1 TTC29 SMIM5 GPR142 PRUNE2 PCSK2 VWA5B2 GAST RAB3C TMEM200A TNR KCNA3 DDC FFAR2 AIF1 GOLGA7B PRSS3 TMEM271 RET SLC17A6 FEV C2CD2L SKOR2 S100Z SLC38A11 GPR119 PLPPR5 CCDC188

Column: mmc2.xlsx-ST8_NEUROG3_and_islets_expr-Supplemental_Table_8_NEUROG3_bound_genes_and_expression_in_islet_lineage
Caption: Multimedia component 2
Genes (69): CPE ST18 HEPACAM2 OPCML PCSK1 NPTX2 STXBP1 BTBD17 MLXIPL MGAT4A CDH18 PRPH2 BAIAP3 PSCA CHRNA4 CRYBA2 NOL4 INSM1 SSTR1 CDH22 PAX4 C1QL1 KIF19 DDC SPTBN4 UBE2QL1 SSTR2 PDE2A ABCC8 SYNPR KCNA3 NKX2-2 H2BC11 FTCD CIBAR2 GABBR2 KCNK16 CHGA LMX1B KCNB2 RGS16 CELF4 GAD2 PLXNA2 LDLRAP1 SLC30A8 GCK CD99L2 SEC11C CELF3 OPRK1 TACR1 KCND3 CORO2B SCG2 SLC18A2 NEUROD1 KCNJ11 RGS9 SGCD GNAO1 AMER3 SUSD2 THSD4 TNR NEUROG3 GPR142 SEZ6L CERKL

Column: mmc2.xlsx-ST8_NEUROG3_and_islets_expr-Unnamed_2
Caption: Multimedia component 2
Genes (294): AIFM3 SSTR2 GAREM1 DCC TSPAN5 KCNA3 CACNB2 CLEC4G NPTX2 SLC45A1 SPTBN4 FTCD CORO2B LMX1B BORCS5 TRIQK ZBTB7C MYO18B TBC1D2 STXBP5L NAP1L5 GSTO2 PRKAG2 TOX TAC1 CHGA CHRNA1 RTN4 RNF8 HSD17B7 VAV3 ASIC2 PELI2 PRADC1 LTBP2 KCNK16 KDM6B GFRA1 PTGES2 PI15 KCNK9 TTC7B TMEM132C NKX6-1 CRYBA2 SLC4A8 HMCN2 TOR2A ERN1 GCK CCDC33 TMEM61 PAX1 CLVS1 DENND4A INSM1 SAXO4 SLC16A2 ASS1 STX2 SEZ6L BMP4 DACH1 CELF4 CYP2J2 NEUROD1 QDPR SYNPR TMEM164 CACNA1A COX10 MYADM PCSK1 ABCC8 C1QL1 DSCAM DDC RSAD2 SLC18A2 ETNK1 SOX1 RAP1GAP2 BTBD17 TMEM53 COX7A2L MLXIPL BICDL1 SGCD CELF3 KLHL29 IRX2 PPP1CB RNF128 CIBAR2 CDKAL1 LDLRAP1 RASGRP1 NOL4 CHRNB4 TBCC LRRTM1 GPR148 AMER3 CISD1 RYBP STXBP1 PDE5A CHRNA4 GPR6 RAB11A MAP1B MCHR1 KIF19 PDE2A ST6GALNAC5 KCNE4 SUSD2 TMEM176B TRIM9 RINL GPR61 DACT3 SMPD3 CPE NECAB3 RFX3 KIF6 COMP NEURL1 SERINC2 CALM1 DIRAS2 PLA2G6 MBP NEURL1B CNIH3 SCG2 GPR39 OLFML2B ADGRB1 ACOT8 KIF4B NLRP1 CELF5 SEC11C CFAP157 PTS FMNL1 EGLN3 SPAG16 RGS9 DOK3 C11orf87 CACNA1C NECTIN1 SLC28A3 TMEM45B BAIAP2L2 TNFRSF11A PAX4 PIM2 PLB1 TDRKH GPR142 SYT3 CERKL SH3PXD2A RUNX1T1 SDK2 WSCD1 CCDC91 GAD2 CLMP AOC1 COTL1 CTNNA2 SPATC1L ARL4D MAFF CDH18 KCNMA1 LRRTM4 RSPH1 TTLL6 NKX2-2 XBP1 ADARB2 OTUD5 LDB2 HEPACAM2 SLC7A5 LRRC53 SRRM4 TPGS1 MSRA LRP1B SSTR1 CCDC88B ELK3 CADPS SLC7A4 MVB12B CTSF UNC13D HS3ST3B1 TNR BAIAP3 PSCA RGS4 WBP2 PPP1R14C SLC8A1 BAMBI RPS6KL1 NBEA CDH22 RGS16 CLEC14A ZBTB18 SARAF ARC SESN3 KAT2B PGRMC2 PCDH9 SYT13 SLC14A2 ODAD3 SYT7 DRC3 NETO1 C2CD4C TMEM132B GNAO1 RIMBP2 AZGP1 AGT UBE2QL1 SPMAP2 AACS CBFA2T2 DUSP4 ACTN3 PCBP3 GDAP1 FSTL4 DISC1 ATP2B4 CAMKK1 KCNB2 GABBR2 VWC2L FOXA2 FBXL4 VWA3B NAV3 CNGA4 AGFG2 H2BC11 FAM135B HCFC2 THY1 PRICKLE2 TRPV2 ATP6V1G2 AHCYL1 TP53INP1 SEC14L5 CLDN5 SSTR5 GAP43 CRISPLD1 LRP8 SLC30A8 PTPRM GADD45G BDKRB2 ABHD13 GPD1L SH2D3C CD99L2 IRX1 RETREG1 TNFSF13B ST18 ETV5 NEUROG3 CFAP65 THSD4 KLHL2 LMX1A RGS8 KCNJ11 MGAT4A

Column: mmc2.xlsx-ST8_NEUROG3_and_islets_expr-Unnamed_4
Caption: Multimedia component 2
Genes (63): ST18 SEC11C LMX1B GABBR2 RGS16 DDC MGAT4A INSM1 LDLRAP1 SSTR1 KCNJ11 SEZ6L SGCD KIF19 AMER3 GPR142 KCNK16 FTCD NOL4 CELF3 CHRNA4 NEUROD1 SSTR2 THSD4 H2BC11 SLC18A2 PDE2A CRYBA2 NEUROG3 CIBAR2 CDH22 RGS9 CHGA SCG2 SPTBN4 CDH18 SYNPR KCNA3 PAX4 CPE UBE2QL1 CERKL KCNB2 CD99L2 STXBP1 PCSK1 GCK C1QL1 CELF4 NPTX2 SLC30A8 BAIAP3 HEPACAM2 GNAO1 GAD2 SUSD2 MLXIPL BTBD17 CORO2B ABCC8 NKX2-2 TNR PSCA

Column: mmc2.xlsx-ST8_NEUROG3_and_islets_expr-Unnamed_6
Caption: Multimedia component 2
Genes (6): PLXNA2 OPRK1 PRPH2 OPCML KCND3 TACR1

Column: mmc2.xlsx-ST9_NEUROG3_bound_TF_genes-Supplemental_Table_9_NEUROG3_bound_TFs_genes
Caption: Multimedia component 2
Genes (1723): RHOXF1 TEF ZNF629 ZBED5 ZNF28 ZNF37A PHOX2A MYC DLX1 HSFY1 ZNF562 DMRTB1 ZNF749 PLSCR1 CREB3L3 SKOR2 ZNF80 MBD2 ZSCAN4 SP140 RUNX1 HOXA13 ZBTB18 ZNF239 GLIS1 IRF3 FOXE3 FOXP4 ERF HMGA2 ZNF275 ZNF814 ZNF704 ZXDB LRRFIP1 ATF6 ZNF573 ZNF396 SNAI2 EGR4 CXXC4 NEUROD6 ZNF568 NR5A2 KCMF1 RREB1 LCORL TEAD4 ZNF133 SP2 HIVEP3 ZNF878 FERD3L TFAP2A IRX6 FOXJ1 NME2 FOXJ3 ZNF75A ZNF570 ZNF580 LHX9 PBX1 ZNF19 IRF8 BCL6B ZNF425 ZNF783 ZNF579 HSF5 MIER2 USF3 SOX30 ZNF417 SALL2 ZNF559 LYL1 HNF1A ZNF506 ZNF469 ETV3L ETV2 ZFP91 TERF1 ZNF14 ZNF790 DLX6 ID2 ZNF391 SOX11 RARA ZFP64 SPEN MYOG CC2D1A CREM STAT5B ZNF599 ZNF200 ADNP2 ZBTB48 ZBTB16 FOXK2 SRCAP ATF7 SNAPC4 ZMAT1 ZSCAN32 PLAG1 HMGXB4 PBRM1 HOXA9 MTA2 MYPOP ZNF626 HES2 ZNF669 ZNF479 MYCL PRDM15 TADA2B TOPORS ZNF181 MYB JUN ZNF684 TTF1 E2F8 JUND SCRT1 TIGD4 ETV7 RORC FOXP1 ZNF879 ZNF8 ZNF778 ZNF174 HSFX2 ALX3 TCF20 MTA3 FBXL19 TEAD2 GMEB1 NFIC PRDM4 ZNF764 ZNF414 HOXA7 ZNF880 SKI ZNFX1 ZNF724 ZNF44 JUNB NANOG TP53 GTF2I POU6F2 ZNF675 ARNT2 MYOD1 ZNF667 TGIF2LX ZNF135 MEIS2 ZBTB35 PHF1 ZNF518A IKZF1 DMRT1 TBX10 BHLHE23 ZUP1 ZNF527 OVOL1 ZNF433 NAIF1 TEAD1 MIDEAS EBF2 ZSCAN30 ZFP1 ZBTB41 BCL11A SP5 HOXC6 BORCS8-MEF2B ZBTB38 TIGD5 ZNF540 E2F1 HOXB8 ZNF804B ANHX ZSCAN16 HOXD12 ZNF572 MBD3 ZNF608 ZNF184 ID1 ZNF721 PRDM1 ZNF646 NKX3-2 NRL ZHX2 YBX1 ZNF48 ALX4 FOXI3 EHF GTF3A PRDM16 FOXB2 NFKBIA BARHL2 MIXL1 CREB3L2 SPDEF ZNF286A ARX ZNF2 TCF4 ZNF835 HSF1 ASH1L TIGD2 VAX2 ZNF614 DRAP1 GLI2 ZNF787 CIC SON ZFP62 ZNF211 ZNF79 REST ZNF112 ZNF26 MYRF THAP7 ZNF236 CSRNP3 PLAGL2 MBNL2 DMRTC1B NR1H2 PRDM12 PATZ1 NKX1-1 LHX2 ZNF141 ZNF875 ZNF157 LRRFIP2 ZKSCAN8 HMX3 ZNF692 DLX4 PAX4 MESP1 ZNF777 NR2E1 ZNF730 ZNF544 ZFP69 EEA1 WIZ CGGBP1 ZBTB40 PHTF1 GPBP1L1 ZBTB1 ZC3H4 ZNF219 ZNF548 ETV3 CEBPE KLF1 TMF1 PTF1A HAND1 ZNF93 ZNF549 CXXC5 ZNF324 CUX2 FOXI1 PRDM6 ZNF552 ZNF529 OLIG2 MBD4 SIX6 IRX3 ZNF765 CHAMP1 NFKB1 PAX1 FOSL2 SP6 ZFHX3 TOX MYF5 ARID1A OSR1 KLF8 PAX6 RBAK PEG3 MIER1 FOXD4 CAMTA1 ZNF620 ZIK1 RFX7 AKAP8 ZNF143 HHEX PURA ZNF367 KAT8 MEIS1 ZSCAN9 ZNF555 EOMES HOXD8 ZNF606 OVOL2 DMRT2 MECOM HOXC4 ZNF581 TBX5 ZNF696 NFATC3 ATF1 ZNF257 FOXP2 ZNF317 ZNF471 HOXB1 HOXD9 SP7 ARID4B DMRTC1 ZNF69 DMAP1 PKNOX2 BMAL1 ZNF232 NR3C2 KLF5 SKIL ZNF438 PHTF2 MBD6 GLI3 BMAL2 ZNF264 FOXD3 BCL11B ZNF208 TBX4 CEBPB THAP2 PLAGL1 AR CENPX ZNF697 ZNF846 ZNF100 HOXD3 TCF24 NPAS1 ONECUT1 STAT3 LTF TBX1 KLF14 HOXC12 GFI1 DMTF1 TAF1 POU6F1 SCRT2 RBPJL ZIM2 HSFX1 SRF ZNF217 ARGFX IRF5 NKX2-4 MAFK ZNF843 ZNF22 REL ZNF837 ZNF30 NKX6-3 ZFP41 GTF2IRD2B ZNF384 NR1I3 SLC2A4RG YY2 HOXA3 ZC3H6 KLF9 ZNF518B HOXD4 ZNF227 ZNF578 SATB2 SMAD4 ZNF782 ZNF687 USF1 ARNT TBX19 ZZZ3 ASCL5 HEY1 ZSCAN2 TIGD3 NPAS4 ISL1 OVOL3 SATB1 HOXC10 E2F5 ZNF492 CDX2 GATAD2A POU2AF1 ZBTB24 ZNF607 TSC22D4 PITX1 ZNF285 NKX6-2 TERF2 FOXD4L6 ZNF611 SPZ1 ZNF532 HMGN3 PHF21A PRDM5 ZNF385D SMAD9 BHLHE41 IRX4 TFCP2L1 MSANTD3 ZBTB9 EPAS1 MTF1 DUXA HIC1 TFAP2D NEUROG3 TET2 PBX2 INSM2 ZNF883 TBP KAT5 ARHGAP35 SCAND3 HMGXB3 ZNF101 ZNF780B NKX2-2 ARID1B ZNF610 MYCN TET3 MYT1L ZNF410 ELF3 BARHL1 PURG VSX2 ARID2 ESRRA FOSL1 ZNF229 ZBTB2 ZNF618 TOX3 BAZ2A KLF16 ZBTB20 VSX1 ZNF594 EGR1 SIX1 GSC2 AHCTF1 MXI1 ZNF254 ZNF670 ZNF649 RERE DBP PURB GATA2 BACH2 PBX3 FOXN3 ZNF331 ZNF584 ZFP82 ZBTB12 VEZF1 RCOR2 ZNF444 NEUROG2 SREBF2 SRY HNF1B KLF4 THAP8 ZFY ZNF280A NR3C1 ZNF121 ZNF474 ZBTB42 UBTF CDX1 HOXA11 KLF3 KLF11 SOX8 ZNF486 FOXG1 FEV IRF9 SETDB2 BATF3 ZNF91 ZNF23 ONECUT2 ZFP3 TIGD7 RAX2 FOXJ2 ZNF177 PAX7 RARG TBXT ZNF574 TCF15 DLX3 ZNF630 BARX2 LHX1 ZBED2 FOXA2 AKNA ZBED11 FOXA1 ZKSCAN2 SALL4 TCF7L2 MYSM1 MTERF3 ADNP ZNF260 SP3 MSANTD1 HES5 THAP6 OTX2 RFX5 ZNF343 MXD1 MTA1 ZFP30 ZNF600 ZNF683 MZF1 THYN1 ZNF347 LHX4 THAP10 MSGN1 FOXP3 STAT2 ZNF524 L3MBTL3 TBX21 PKNOX1 ZEB2 NFKB2 ZNF514 AHRR ZNF223 THRB ZBTB5 ZNF12 NR2F6 DPF3 ZNF235 ZFP90 HOXA5 NPAS2 ZNF829 CAMTA2 MNT ZNF827 TP63 PRDM14 ZNF519 ZNF615 PPARA FOXN1 ZNF587 MSX1 FOSB ARID4A ZNF276 ZIC2 E2F2 ZNF488 STAT6 HES7 ZNF334 ZNF621 NFATC1 HSF2 ZNF497 ZNF280C SAFB ZSCAN25 ZNF850 AEBP1 ZNF705G NCOA1 ZNF470 CTCFL ZNF329 HNF4A DR1 TLX2 SMARCC1 XBP1 DEAF1 MNX1 IRF1 TBX22 ZNF516 FOXD4L1 SREBF1 RBPJ ZNF708 ZNF774 ZNF526 ZBTB39 GLI4 FOXD4L5 ZNF596 PROX2 KAT7 ZNF292 KAT6A ZNF362 ZIC5 CBLL2 YY1 GBX1 LHX8 ZNF888 KDM5C HESX1 ZNF365 AEBP2 FOXM1 HELT NR1D2 SOX4 ID3 ZNF547 KIN GSX2 SOX7 SOX9 ZNF33B MSC TGIF2 GCM1 ZSCAN22 EBF3 ZNF213 NR0B1 ZNF530 NKX2-5 ZBTB47 ZNF792 PAX5 FOXD1 NKX6-1 MEOX2 TAL1 ZNF136 HOXC13 DZIP1 ZKSCAN5 ZNF385C ZNF418 HES1 E2F3 GLYR1 CNOT4 DMBX1 MECP2 FOXD4L4 NFX1 NOTO FOXA3 SOX1 ELF5 CENPB NFYB SP8 ZNF189 BNC2 NKX2-8 HOXA6 MAFA SALL3 TFAM ZBTB26 ZNF263 ZSCAN5A ZNF256 ST18 SGSM2 ZNF74 ZNF99 ZNF250 CREB1 ZNF107 ZFP14 HMBOX1 TFE3 CXXC1 RFX3 TIGD6 ZBTB32 PPP1R13L SMAD5 ZNF124 TFAP2E ZNF134 FOXN2 TCF7L1 HOXB7 ATOH1 PCGF6 AHDC1 ZNF267 HBP1 ZNF564 ZNF354A NR1H3 SMAD1 ZNF703 DACH1 USF2 ZNF234 ZNF300 BCL3 ZNF85 ZNF705B ZNF761 LEUTX DPRX TFEB CENPT ZNF491 ZNF556 ZNF789 MYBL2 ZNF160 NFIX E2F4 ZNF512 ZSCAN10 ELF4 ZIC1 NR1D1 DNMT1 SIX2 HMG20B ZNF311 NEUROG1 ZNF668 PAX8 ZNF707 NHLH2 IKZF2 ASCL3 ZNF660 ZNF394 ARID3B SKOR1 ZKSCAN1 BHLHE22 FOS ZNF517 ZSCAN26 ZNF507 ATF4 ZNF140 NKX2-1 ZNF585B SAFB2 PAX9 RHOXF2B DACH2 SP4 ZNF671 MITF NKRF ZNF446 ZNF695 ZNF83 MTERF2 LHX3 ZNF557 THAP11 POU4F2 ZNF224 TRERF1 ZNF222 ASCL4 FOXH1 SMARCE1 ATF3 ZBTB33 HDX TSC22D2 ZNF816 NFE2 SOX6 MSX2 AIRE ANKZF1 ZNF397 LCOR ZNF735 NFIB ZSCAN20 NFIL3 FOXO4 ZNF429 ZNF341 THRA POU5F1B TSHZ2 GRHL3 IRF4 ZNF830 NFKBIL1 ZBTB49 TCF21 LMX1B SPI1 ZNF808 ZNF25 BSX ZNF597 ZNF473 UTF1 ZNF546 ZNF586 FOXC1 RXRA ZNF747 RFX8 ZNF688 HOXB9 ZKSCAN7 ZNF345 POU3F3 ZNF746 ZNF462 CCDC169-SOHLH2 ZSCAN18 GPBP1 ZNF665 OSR2 TCF3 CRX JRKL ETV1 PHF19 ZGPAT SIM2 RFX2 L3MBTL1 ZFPM2 ZNF689 NFE2L2 BAZ2B NFKBIZ ZNF737 ZFP92 MESP2 NR1H4 TGIF2LY ZNF221 ZBED1 PREB TFDP2 RC3H2 ZNF445 ZNF439 SIX4 KLF12 CCDC17 ZNF639 NR2C2 DUX3 ZNF7 NCOA3 ZNF705A MTERF4 EMX1 PRRX1 SIX3 ZNF679 GZF1 ZNF625 FEZF2 CREB3 RFXANK ZFP69B CEBPG ZNF318 ZNF423 ARID3A HSFY2 MEF2B POU3F4 PRMT3 NFATC2 ZNF727 ZNF821 NR2C1 ZNF823 ZNF576 VDR FOXO3 ZNF426 ZNF268 ZNF512B ZNF551 RFXAP MGA ZNF554 RUNX2 FOXL2 ATF5 ZNF561 TFEC ESRRB NR2F1 GRHL2 ZNF844 DUX1 SIM1 TCF12 ZNF154 RAG1 ETV5 HAND2 ZNF354C DNMT3A ZHX3 ZNF20 CRAMP1 SMARCA1 SMARCA5 ZNF230 ZNF33A MYBL1 SNAI3 ESR2 CTCF TFAP2C ZNF277 RORA ZNF717 FOXK1 ZSCAN5C ZNF714 ZNF672 ZNF641 UNCX SALL1 ZNF771 ZNF16 ZNF705D DNMT3L SOX14 ZNF71 KDM5A NR2F2 TSHZ1 ZNF800 FOXD2 NONO ESX1 ZNF713 ZNF490 HOXC8 FOXE1 TPRX1 RUNX3 ZNF138 DUX4 FOXO6 ZNF648 HOXC11 MAFG MEF2C E2F6 HLF ZNF543 ZNF726 ZNF652 DNMT3B SOHLH1 FOXN4 PRDM13 ZNF18 ZNF484 ZNF536 KMT2A ZNF346 TLX3 JARID2 ZNF468 KLF7 HES3 ZNF654 BNC1 ZNF569 CDC5L UBTFL1 ZNF443 ZNF711 ZNF575 KDM5D LEF1 EMX2 ZNF605 ZNF451 HOPX CREB3L1 KLF6 ZBED6 NR5A1 NFYA ZNF214 ZNF322 MAX SPIC ZFPM1 SOX12 ZNF442 GBX2 TSHZ3 SMAD7 ZNF583 ZNF182 ZNF577 HIC2 GABPA ZNF700 NFAT5 MEIS3 ZNF676 ZNF664 CENPA BPTF ZNF10 HIF3A DLX2 DMRTA1 ZNF385B NCOA2 SOX2 TCF7 ZNF454 MLX SOX15 ZNF729 TFDP3 PROP1 PAX3 ONECUT3 ZNF32 NACC2 THAP1 ZNF283 PRDM8 ZFHX4 ZNF304 ZNF205 MYT1 ZNF324B ZNF718 ASCL2 STAT5A MXD3 TRAFD1 SMARCC2 ZNF534 NFKBIE IRF2 TSC22D1 ZKSCAN3 CREBL2 TERB1 NKX2-3 HOXB2 RBCK1 ZNF805 DLX5 HOXA4 TP73 ELF2 KDM2B POU5F2 EVX1 NFYC ZNF273 TONSL EVX2 ZNF428 ZNF266 ZNF619 HOMEZ HOXC5 IKZF4 TFAP2B ZNF441 NKX3-1 PRDM10 ZSCAN5B ZNF503 SHOX ZNF41 JDP2 ZNF674 ZKSCAN4 GTF2B ZSCAN21 FOXR2 CEBPD ZNF836 ZNF528 ZNF709 NCOR2 OTX1 TWIST1 PRR12 ZFHX2 GATA1 GCM2 ZSCAN31 CPEB1 ZNF404 HIVEP2 ALX1 BHLHE40 ZIC4 ATOH8 SNAI1 RFX4 GMEB2 NCOR1 ZNF3 KLF2 SOX5 MEF2D ZNF598 REPIN1 GLIS3 IRX2 HMGA1 ZBTB6 ZNF407 FOXQ1 POU4F3 GLIS2 IRF7 ZNF34 POU2F3 ZNF395 ZSCAN1 SNAPC5 SOX10 SP110 ZNF691 ZNF92 KMT2B ZBTB7B ZEB1 SIX5 ZNF175 PGR ZBTB14 LHX6 STAT1 NPAS3 ZNF225 ELF1 YBX2 NEUROD1 MLXIP ZNF750 GATA5 POU3F1 MSANTD4 NR2E3 HMG20A ERG ZBTB45 DMRTC2 RXRB LIN28B ZNF350 ZMAT4 PHF5A ELK1 ZNF624 ZNF148 SOX17 ZNF566 IRX1 ZNF197 ZNF865 BCL6 NEUROD2 MYRFL TBX2 ZNF680 HOXB5 ZNF419 ZBTB8A BHLHA9 ZNF623 GTF2IRD2 ZNF501 SP140L ZNF728 ZNF43 ZC3H8 ZFAT ZNF70 HSF4 ZNF337 OTP ZNF354B ZNF430 ZNF510 RAX DNTTIP1 ZNF155 ZNF467 ZNF77 ZNF841 ZNF773 GSC PITX3 ZNF24 HOXD11 ZNF408 ZNF280B ZNF460 SMAD2 ZNF432 ATOH7 ATF6B HOXB6 ZXDC ZNF287 HOXD1 TOX2 MTERF1 LHX5 BHLHA15 NFIA ZNF382 HOXA10 CREB3L4 ESRRG HOXB4 ZNF793 ZBTB43 ZNF207 ZNF513 VENTX IKZF5 ZNF366 MKX SOX3 ZNF496 RELB ZNF582 FOXC2 LIN28A CPXCR1 ZFX ZBTB8B THAP4 BBX VAX1 KLF10 ZNF169 ZNF658 ZBTB46 PSPC1 NFE2L3 NEUROD4 ZNF212 ZIC3 SCX ZFTA NANOGNB TFDP1 TEAD3 RHOXF2 ZNF701 RFX6 ZBTB22 ZNF681 NFXL1 ZNF616 ZNF415 MAFF SHOX2 EGR3 ISX ZBTB7C ZBTB10 ZXDA SMYD3 UBP1 PRDM2 PA2G4 ZNF436 DPF1 PIN1 ZNF502 FIZ1 ZHX1 TBX18 ZNF280D ETS1 ZNF319 FOXL1 ZNF114 NKX1-2 ZGLP1 NFKBID ZNF799 ZNF571 NR4A2 TFCP2 ZNF716 DDIT3 CENPS ZNF772 ESR1 PITX2 SOHLH2 MTF2 CSRNP2 FEZF1 ZNF281 ZBED3 ZNF333 LIN54 ZNF416 ZNF853 ZNF592 ZNF768 BACH1 ZSCAN29 POGK POU4F1 ZNF521 ZNF500 ZNF282 ZNF335 CBX2 TSC22D3 FOXD4L3 ZNF461 MEF2A BATF2 HMX2 HOXA1 ZFP42 ZFP37 PDX1 HOXB3 FIGLA CSRNP1 DMRT3 MXD4 POU1F1 NFKBIB FOXF2 ZNF655 ZNF90 DOT1L JAZF1 NHLH1 TBX15 CREBZF RELA GRHL1 ZNF860 CLOCK PCGF2 ZNF132 ZBTB3 ZNF804A ZNF740 ZNF180 ZNF84 NKX2-6 ASCL1 TRPS1 ZNF385A CARF ZNF710 PROX1 ZNF776 MLXIPL AHR CEBPZ DNAJC2 ZNF563 EGR2 SOX18 POGZ THAP3 ZNF195 ELK3 ZNF770 FOXB1 ZNF699 DBX1 ZBTB37 SP100 ZNF845 NFATC4 ZNF320 HEYL XPA RORB ZNF66 ZNF891 ZNF358 ZNF117 ISL2 KLF15 ZFP2 HOXD13 ZNF736 ATRX HEY2 ZBTB25 GSX1 EBF4 ZNF609 SP9 TGIF1 WT1 ZNF766 GATA3 RBSN SMAD3 NANOGP8 ZNF678 TFAP4 DRGX PRDM9 E4F1 IRX5 TAL2 DNAJC1 ZNF682 ZNF780A THAP9 GTF2IRD1 FOXI2 ZNF511 ATMIN NOBOX EN2 GFI1B MEOX1 HIVEP1 FOXF1 ZNF525 NR4A3 KDM5B ZNF398 ZBTB17 MAF ZNF784 ZBTB7A FOXO1 PHF20 SCML4 SETDB1 HES4 YBX3 ZNF75D ID4 BARX1 MAZ TWIST2 ZNF585A IRF6 RARB POU5F1 ZNF383 FLI1 PHOX2B ZNF296 ZFP28 ZNF449 ATF2 FOXS1 SOX13 ZNF627 RLF TBX20 FAM170A THAP5 SOX21 ZNF316 GLI1 REXO4 ZSCAN23 INSM1 TBPL1 ZNF98 E2F7 ZNF493 ZNF251 ZNF302 ZIM3 ZNF644 ZNF253 POU3F2 CASZ1 GLMP ZNF541 GATA4 ZBED4 ZSCAN12 CREB5 ZNF567 MYF6 EBF1 HOXB13 GATAD2B AKAP8L PRRX2 NR1I2 ZNF763 ZNF420 ARID5B IKZF3 LMX1A HMX1 ZNF732 ZNF440 ETS2 ZNF786 ETV6 NR0B2 PPARG TCF23 TBX6 TBR1 TLX1 ZBTB44 CHCHD3 HOXD10 MYNN KLF13 GATA6 THAP12 SPIB OLIG1 KDM2A HINFP ZNF202 SCMH1 ZFP57 LBX2 SFPQ ZNF226 ZNF589 ELK4 LBX1 FLYWCH1 ZNF628 DBX2 ZNF595 ZNF775 TBX3 ZNF485 RFX1 SMAD6 NR4A1 RCOR3 KLF17 ZNF550 ZNF233 ZNF480 HOXA2 ZNF274 JRK TCF25 OLIG3 HES6 ZBTB4 ZNF81 ZNF57 SP1 ZNF558 NFE2L1 MBD1 ZNF706 ZNF487 SSRP1 STAT4 ARID3C ZNF431 ZNF17 ZNF677 ZNF560 TBPL2 ZNF831 ZNF587B HOXC9 NRF1 ZNF483 ZNF813 SNAPC2 ZNF565 ZNF35 TIGD1 ZNF653 ARID5A NSD2 LYAR CDX4 GATAD1 ZNF785 ZBTB21 MAFB L3MBTL4 ZNF76 HLX BATF ZNF146 POU2F1 ZBTB34 EN1 ZNF852 SETBP1 ZNF284 SEBOX KCNIP3 HNF4G TCFL5 ZNF165 MIER3 ZNF248 ETV4 HIF1A FOXR1 ZNF662 ZNF142 CUX1 DMRTA2 KAT6B ZNF215 POU2F2 PAX2 NR6A1 TOX4 ZBTB11 ZNF45 TET1 PPARD ZNF613 CEBPA BRF2 PBX4 ZNF791 RXRG ZNF326
